Source: Rummagene, which extracts columns of genes from supplementary tables. Genes are given as human symbols even where the study used another organism, and not in the table's order.

Genes (29): AGO2, CYFIP1, DCP2, DCPS, EIF3D, EIF4A1, EIF4E, EIF4E1B, EIF4E2, EIF4E3, EIF4G3, GEMIN5, IFIT5, LARP1, LSM1, METTL1, NCBP1, NCBP2, NCBP2L, NCBP3, NSUN2, NUDT10, NUDT11, NUDT16, NUDT3, NUDT4, NUDT4B, SNUPN, WDR4
Column: mmc2.xlsx-m7G-related_genes-Supplementary_Table_S2_29_m7G-related_genes
Caption: Supplementary Table S229 m7G-related genes

Genes (6): CYFIP1, EIF4A1, EIF4E3, LARP1, NUDT11, NUDT16
Column: mmc6.xlsx-Drug_Sensitivity_Analysis-Supplementary_Table_S6_Characterization_of_the_relationship_between_m7G_regulators_and_drug_sensitivity
Caption: Supplementary Table S6Characterization of the relationship between m7G regulators and drug sensitivity

Genes (5): ASPN, CTDSP2, FRZB, GDF5, MATN3
Column: mmc1.xlsx-Sheet1-Supplementary_Table_S1_osteosarcoma_patient_information_for_single-cell_RNA-sequencing_specimens_in_the_GSE162454_dataset
Caption: Supplementary Table S1osteosarcoma patient information for single-cell RNA-sequencing specimens in the GSE162454 dataset

Paper: PMC10149372
